Gene lists read by software from the paper's tables and supplementary files (Rummagene). Names were converted to human gene symbols, whatever the organism studied; row order is not kept.

Genes (7): BID ERBB2 MAP1LC3B MTOR NBR1 PEX14 TP63
Column: IJC-156-339.nxml-TABLE_1-Gene

Genes (223): AMBRA1 APOL1 ARNT ARSA ARSB ATF4 ATF6 ATG10 ATG101 ATG12 ATG13 ATG14 ATG16L1 ATG16L2 ATG2A ATG2B ATG3 ATG4A ATG4B ATG4C ATG4D ATG5 ATG7 ATG9A ATG9B ATIC BAG1 BAG3 BAK1 BAX BCL2 BCL2L1 BECN1 BID BIRC5 BIRC6 BNIP1 BNIP3 BNIP3L CALCOCO2 CAMKK2 CANX CAPN1 CAPN10 CAPN2 CAPNS1 CASP1 CASP3 CASP4 CASP8 CCL2 CCR2 CD46 CDKN1A CDKN1B CDKN2A CFLAR CHMP2B CHMP4B CLN3 CTSB CTSD CTSL CX3CL1 CXCR4 DAPK1 DAPK2 DDIT3 DIRAS3 DLC1 DNAJB1 DNAJB9 DRAM1 EDEM1 EEF2 EEF2K EGFR EIF2AK2 EIF2AK3 EIF2S1 EIF4EBP1 EIF4G1 ERBB2 ERN1 ERO1A FADD FAS FKBP1A FKBP1B FOS FOXO1 FOXO3 GAA GABARAP GABARAPL1 GABARAPL2 GAPDH GNAI3 GOPC GRID1 GRID2 HDAC1 HDAC6 HGS HIF1A HSP90AB1 HSPA5 HSPA8 HSPB8 IFNG IKBKB IKBKE IL24 IRGM ITGA3 ITGA6 ITGB1 ITGB4 ITPR1 KIF5B KLHL24 LAMP1 LAMP2 MAP1LC3A MAP1LC3B MAP1LC3C MAP2K7 MAPK1 MAPK3 MAPK8 MAPK8IP1 MAPK9 MBTPS2 MLST8 MTMR14 MTOR MYC NAF1 NAMPT NBR1 NCKAP1 NFE2L2 NFKB1 NKX2-3 NLRC4 NPC1 NRG1 NRG2 NRG3 P4HB PARP1 PEA15 PELP1 PEX14 PEX3 PIK3C3 PIK3R4 PINK1 PPP1R15A PRKAB1 PRKAR1A PRKCD PRKCQ PRKN PTEN PTK6 RAB11A RAB1A RAB24 RAB33B RAB5A RAB7A RAC1 RACK1 RAF1 RB1 RB1CC1 RELA RGS19 RHEB RPS6KB1 RPTOR RUBCN SAR1A SERPINA1 SESN2 SH3GLB1 SIRT1 SIRT2 SPHK1 SPNS1 SQSTM1 ST13 STK11 SUPT20H TBK1 TFEB TM9SF1 TMEM74 TNFSF10 TP53 TP53INP2 TP63 TP73 TSC1 TSC2 TUSC1 ULK1 ULK2 ULK3 ULK4 USP10 UVRAG VAMP3 VAMP7 VEGFA VMP1 WDFY3 WDR45 WDR45B WIPI1 WIPI2 ZFYVE1
Column: IJC-156-339-s002.xlsx-Supplementary_Table_4-Unnamed_2

Paper: PMC11578083
